Paper: PMC6303313
Gene lists read by software from the paper's tables and supplementary files (Rummagene). Names were converted to human gene symbols, whatever the organism studied; row order is not kept.

Column: 41467_2018_7920_MOESM12_ESM.xlsx-Sheet1-The_PCR_Primer_for_SNPs_quality_estimation
Caption: six cultivars, and five qingke accessions were used for performing Sanger sequencing (Supplementary Datas **9**)  Supplementary Data 9
Genes (4): EXOSC10, EXOSC2, EXOSC8, EXOSC9
